Source: Rummagene, which extracts columns of genes from supplementary tables. Genes are given as human symbols even where the study used another organism, and not in the table's order.

Genes (8): IL1R2, LEP, LRP2, MMP16, PLG, TFPI, TGFB3, TNFRSF4
Column: 12864_2013_Article_6334.nxml--gene
Caption: As noted in Table **4**  The significant genes from FHS study with p-values < 0.001 at any testPLGTFPITNFRSF4TGFB3IL1R2MMP16LRP2LEP

Paper: PMC4131059
